Gene lists read by software from the paper's tables and supplementary files (Rummagene). Names were converted to human gene symbols, whatever the organism studied; row order is not kept.

Genes (8): ATP5PF F10 F2 F3 F5 F7 F8 F9
Column: animals-15-01627.nxml-Table_1-Farm

Paper: PMC12153671
